Paper: PMC12181066
Source: Rummagene, which extracts columns of genes from supplementary tables. Genes are given as human symbols even where the study used another organism, and not in the table's order.

Column: v1.xml--Antigen
Genes (10): GAPDH, AIF1, TREM2, SLC17A6, S100B, HOMER1, ICAM1, GFAP, CD44, CLU

Column: v1.xml--Target
Genes (5): CLU, IL6, GAPDH, C3, CCL2

Column: v1.xml--Analyte_s
Genes (5): CLU, IL6, C3, APOE, TREM2
